Paper: PMC7243731
Source: Rummagene, which extracts columns of genes from supplementary tables. Genes are given as human symbols even where the study used another organism, and not in the table's order.

Column: fgene-11-00402.nxml--Stimulations
Caption: In addition, the K top trait-specific genes derived from both methods are quite similar (**Table 4**)  Top ten trait-specific genes of each biological traitLogistic RegressionPLA2G4CGP1BAIFITM3CCL7SLC8A1ATP1B1CD40CTSHSIGLEC9C6orf192
Genes (10): DTX4, PTX3, IFNL1, IL6, IFNL3, IL1B, IFIT2, IFNL2, IFI44, PPP6C

Column: fgene-11-00402.nxml--Gender
Genes (10): SCG3, IL1RN, IL6, IL1B, IFNL2, IFIT2, DTX4, IFI44, IL7, ACOD1

Column: fgene-11-00402.nxml--Ethnicity
Genes (9): CTSH, TLR8, ZFY, IL36G, DDX3Y, EIF1AY, ERAP1, GPR68, DCBLD1

Column: fgene-11-00402.nxml--Unnamed_3
Genes (10): TMEM263, IL4R, HPS1, TLR8, KCTD14, EIF1AY, DDX3Y, LILRA3, NRIP3, ZFY

Column: fgene-11-00402.nxml--Unnamed_4
Genes (10): MSR1, SPTLC2, GP1BA, LILRA3, IFITM3, LHFPL6, SLC8A1, PLA2G4C, OTOF, CUL4A

Column: fgene-11-00402.nxml--Unnamed_5
Genes (10): SLC18B1, ATP1B1, SIGLEC9, PLA2G4C, CD40, CCL7, GP1BA, IFITM3, CTSH, SLC8A1
